Paper: PMC4694992
Source: Rummagene, which extracts columns of genes from supplementary tables. Genes are given as human symbols even where the study used another organism, and not in the table's order.

Column: oncotarget-06-27312-s002.xlsx-Gene_list-Table_S1_Complete_gene_list_of_NanoString_Technologies_nCounter_GX_Human_Cancer_Reference_Kit
Caption: (plus 6 housekeeping genes) known to be differentially expressed in various human cancers (see **Table S1**)
Genes (235): YY1, SFPQ, MCL1, MYBL2, LMO2, TFE3, ABL1, BRCA2, ERCC2, PIM1, GNAS, MTA1, PLG, TUBB, EPS8, APC, LIF, FYN, TGFBR2, TYRO3, FOLR1, GUSB, OGG1, FGFR3, STAT1, CDK6, BCL2A1, CDKN2B, PLAUR, TAL1, ETV6, MMP9, PGK1, CCND3, MMP1, TOP2A, LAMB1, NQO1, TIMP3, LYN, EGFR, NTRK2, TEK, CASP10, JUNB, TIMP1, NOTCH1, COL1A1, ETV1, GAPDH, KIT, TIMP2, GADD45A, TNF, CCN2, PDGFA, NTRK3, PLA2G2A, WFDC2, PPARG, MET, TFRC, SIAH1, IGF1, HMMR, TFDP1, HRAS, MYCL, FGFR2, FRZB, TNFSF10, GAS1, PCNA, PDGFRB, CDH1, ETS2, RET, HSP90AB1, PTEN, CSK, CSF1R, FLT3, ITGB1, PTPRG, HIF1A, PML, EGF, WNT10B, CXCL9, FANCG, CEBPA, PTHLH, MYCN, AKT2, IGFBP3, E2F3, TNFRSF1B, CCNE1, ERBB4, ABCB1, AKT1, WEE1, ERBB2, BLM, MMP2, THPO, TGFBI, PDGFRA, CDC25B, BMI1, CDK4, FGFR4, IGFBP6, BRAF, TYMS, CYP1A1, CDH11, MUC1, GRB7, MYC, TERT, FAS, BIRC2, MPL, BCL3, WT1, KMT2A, FOSL2, CDK16, REL, IRF1, MAPK10, BCL2L1, PTPN11, PTK7, PLAT, ATM, TGFBR3, MYB, STAT3, KRAS, YES1, RAD54L, FGFR1, HCK, FGR, BCL2, NUMA1, CTNNB1, SOD1, MST1R, ETS1, CDKN2C, CLTC, MSH6, CCNA2, ESR1, PIK3CA, E2F1, DAP3, WNT1, DAPK1, CD34, AR, PTGS2, CDKN2A, SPI1, CDC25C, BRCA1, SERPINE1, IL1B, CD44, DEK, KDR, NRAS, IL1A, FOS, S100A4, IGFBP2, CHEK1, AREG, MLH1, EGR1, CXCL8, TP53, BIRC5, LMO1, MSH2, SPP1, IL4, L1CAM, RARA, TPR, BCL6, PRKAR1A, FAT1, IFNGR1, XPC, NTRK1, NGFR, FGF1, CAV1, GATA1, DLC1, RRM1, IL6, NPM1, BCR, ERBB3, TOP1, HDAC1, CCND2, FGF2, RAF1, LCK, HPRT1, CCND1, NF1, CASP2, MAP3K8, MMP3, TGFB1, FLT1, JUN, ERCC4, CDK2, TGFA, XRCC5, CSF3R, TNFRSF10B, SYK, MMP14, CSF3, RB1, CDKN1A
